Paper: PMC13284165
Source: Rummagene, which extracts columns of genes from supplementary tables. Genes are given as human symbols even where the study used another organism, and not in the table's order.

Column: 42003_2026_10068_MOESM3_ESM.xlsx-Supplementary_Data_9-Unnamed_1; 42003_2026_10068_MOESM3_ESM.xlsx-Supplementary_Data_9-Unnamed_1
Genes (1514): PARD6G TENM3 BBLN PIAS1 TRIB1 TXNDC17 TNFAIP6 PHLPP1 PARVA KMT2C CXCL14 XYLT1 SSR1 THUMPD3 VIT PLPP2 PCDHGA12 DLX5 CRABP1 TBC1D12 KLF6 TNC FAF1 UBC LAMA2 TAMALIN NAXE PAK1 MAGED1 FHOD3 SNX4 POLR2F AK6 NUDT3 TMEM69 DAD1 KLF2 IFT20 CYP4V2 YEATS2 MYG1 NAE1 SPON1 TNFRSF6B UFD1 CDO1 NDUFA12 EXOSC4 ANGPTL4 UBFD1 SBDS METTL3 TFPI2 NDUFB5 HECW2 TCP1 CCNL1 PPP1CB FCGRT HNRNPH1 BRMS1 PSMA7 CHAD HAGH S100A2 MRPL22 GAS6 DNAJA1 DDX17 FSTL1 NR1D2 MAP1LC3A PSMG2 MCM5 FBXL17 ADM2 CPSF2 RNF19B USP3 TRPS1 ANKRD13A PPIC ATF6 ENTPD6 CLMP LOXL1 CEP112 BAZ1A IFI30 GPX8 PCSK7 SLC35E3 LEO1 ECPAS SCFD1 CEP350 SENP6 DTYMK PPP6R3 PMPCA PTPRM RHOBTB1 AAK1 AKAP12 HEY1 BTAF1 CRISPLD2 DDX5 TCF7L2 MLLT10 OGT SPTBN1 COL2A1 CMBL AHI1 PKM KRT8 GADD45G UACA HERC4 GPATCH2 TIPARP CSF1 RRM1 ARRDC3 CCN2 SCAND1 COLGALT1 NTRK2 COPB2 RFXANK ARID4B MPV17L2 CSE1L ARL3 PARP8 ENPP2 IFITM5 JUN EHBP1 PSME4 FADS3 PDE8A SLC41A2 CD9 IFT27 JAK1 ZFAND3 H2AZ2 NCOA2 SHMT2 C21orf91 ADAMTS13 PRDM5 HDHD5 CDK6 TIMM50 IBSP IL1R1 THBS1 ACTA2 HAS1 PGLS FZD1 SAP30 MRPL14 TRAP1 BUD23 NUDT16 SH3PXD2A CDC26 MIX23 HHIP SPTAN1 UQCC5 ATOSA TBX2 KLF5 SOX9 ST6GALNAC4 CYC1 G6PC3 OLFML3 SLC20A1 APP SERPINB10 CRYZ IL10RB RPS6KA3 CHD9 ERRFI1 PPP1R12A ADAMTSL4 VEGFA RARRES1 MDFIC PDCD5 BCAS3 SRP14 PLA2R1 LY96 C2orf76 SERPINH1 SHOX2 FNDC3B SYT8 ACTG1 LVRN KCNMA1 C11orf71 CLIP1 MAPK8 ZFP36L1 UROD FZD6 ATAD2B NUP85 CREB3L2 LHFPL2 PREX2 SERPINF1 LRRC17 MLLT3 ITGB1BP1 PGP TMSB4X ROR2 CHD6 GEMIN8 NFAT5 MRPL12 TOX4 TRIO CIAPIN1 ZNF106 APOE CCL2 MT3 HMGCS1 UBA1 CKB RBFOX2 TSPO MRPL16 RPP38 BIRC3 IRX2 SLC35B1 AMOTL2 PPP3CA PRCP VDR PIH1D1 SNAI1 ADAM12 DCPS RERG ZFPL1 TXLNG SSR3 DAAM2 TPMT CHIC2 GINM1 KLF12 PRDX4 RNPC3 FTO PIM3 RDH10 NT5C ABHD11 CHD1 SPC24 BCO2 EPRS1 TMEM120A GPRC5A NR1D1 PSMB10 DKK2 ENTPD2 SLC2A13 SDHA LMF2 PTX3 COPB1 CHCHD1 NOTCH2 FBXO6 DRAM2 UBL3 PDK4 AVPI1 NR4A3 ZW10 NANS DLG2 C1QTNF6 ANKRD9 COL6A5 INHBA FARSB ZMAT5 PIK3R1 RGS16 COL4A1 AGAP1 WBP1 SYTL2 SNRNP40 GADD45B IQGAP1 CLDN1 BMP2 FDPS PSMB3 CYP27A1 PDLIM7 FBXO11 SNF8 EIF4E2 RFLNA ASH1L GDE1 CLOCK DNAJC24 FAM135A TFAP2A GPR180 NFKBIA AHNAK2 C1R F2R AKT3 RAB32 CRABP2 GPC1 PRR16 DOCK1 BET1 BMP5 ETV6 DSTN CMC1 FLT3LG HMGCR TANC2 BCL2L12 ARMH4 MEF2A MYOF ITM2B OMD MRPS6 SOX18 RABEPK FMOD WASF3 DUSP1 LTBP1 CD2AP TMEM70 SLC35A2 TIMM8B FYN PPA1 GLT8D1 PCSK5 COL5A3 DOCK7 STEAP4 PAXBP1 EPAS1 RAMP1 PTTG1IP SNRPA NUCB2 TIMM17A NUDT21 PCF11 ZFP36 KALRN PPP1CA RGCC SF3B5 COG3 GPM6B DBP TBC1D5 MRPL28 COBLL1 CEP295 TAPBPL LPCAT4 MYDGF CIAO2B PTGS2 SNORC GNAQ LSM2 EPB41L3 OPHN1 PARD3 MARK1 INSC NCAPG MME RHOD ANO5 BRAF THBS3 PRP4K DENND1A CCDC88A HEY2 GLDN PDZRN4 PRPH2 ARSI MAP3K8 FOSB DPP4 LARS1 ATP5PB EDNRA GOT2 ITPR2 SNX8 VIM KLF4 FGFR1 CTSF OSTF1 SH3PXD2B CHI3L1 LAYN EFEMP2 AOX1 AKAP9 SPHK1 CSNK1G3 COMP MCUB CPNE2 ENDOG EMP1 PPM1G IRF9 ELMO1 SNCAIP ZNF428 AGA NUDT16L1 PHB1 SFRP1 COMMD5 SSRP1 EIF1AX ALG3 LDAH TRIM24 IL1A FAM171B CADM1 POGLUT3 GNB1L MT-ND1 FER CBLB BTBD7 NR4A1 BAG3 SAR1A SMAD6 PDS5A SON BACH1 S100A10 TLE1 AFDN APOD DISP1 NFIB NEDD9 MYO1E POP5 PDE4DIP NTPCR TRIM47 CCL21 CST6 KRT35 PDS5B NNT HMOX1 GSTM3 PDGFA CTSH NRK LTBP3 GLRX3 CCT7 CDC42BPA FMNL2 MRPL46 DAB2 ENPP1 PSAP NCLN RTN4 RASAL2 NFKB1 SSR2 NQO2 YRDC DCTD S100A11 CXCL12 DUS1L NSD1 PRDM1 DYRK1A GNG2 HAPLN1 PLK2 DLG5 ANXA1 MGAT5 AIMP2 RGS10 PLOD1 PTBP2 SGCB SVEP1 CORO1B CYB5A CYP2E1 ATP5F1B CD302 TSHZ3 CENPS SFRP2 SRPK2 PCCB BMP4 PLTP COL11A2 TCEA3 PTPRK MMP19 FRMD4B LRIG3 SMAD3 ANXA6 SLC66A3 FRMD4A ARHGEF15 SERPINB12 FBLN1 QPCT PLS1 KCNK13 BIRC6 EEIG2 TUBA1B CACNA2D1 SBF2 BASP1 RIOK3 TMEM97 TSPAN12 FGF7 NID1 HSPA5 PYCR1 TEAD1 KIF1B TGFBI PDE4D ETS2 SPCS1 MFGE8 CSTA BTG2 SLC36A2 STK39 SWAP70 RANBP1 MRPS18A AK2 UQCC6 MID1 GSR PLA2G7 DNLZ APOO EMILIN1 ERGIC2 POLR2G MARCKS WDR5 THRB ADNP DUSP6 PCSK6 MON2 MT-CO3 RBP1 SLC4A7 RASSF8 CPE MMP2 LRRN3 CDKN1A IGSF10 TMEM37 COPE DCLK1 SMOC2 NRP2 MPP1 PTN BDP1 ZNF703 ICAM1 MT-ND2 FKBP7 METRNL CYBRD1 MOGS SLC35D1 WDFY2 RARS1 EIF2B3 MT-ND4 IRF1 RPL26L1 KDM2A RBP4 MASP1 PLCL2 LIPI ZNF521 LRRK2 LPP VDAC1 CD248 EMD INSIG1 P4HB IGF1 PRXL2B EAF2 FHL3 TPM2 SPATA24 RACGAP1 FKBP11 POSTN ID4 PTPN18 WNT16 F2RL2 ISM1 CDK4 NUDT19 PHF13 CREM SLIT3 MRPS5 PSMA4 UBB RABGAP1L DKKL1 PIGF P4HA2 MRPL19 MED13L C1QBP KREMEN1 GFER ERLEC1 MEOX2 BRI3 KDELR1 MRGPRF SSBP4 LDLRAD3 SETBP1 WARS1 SPAG9 SULT1C4 PDGFC RPP21 PBX3 RIPK2 FAM177B DDOST LYAR DRG2 CKAP2 ITGA6 MYLK EFNB2 ABHD17A PPP1R14A GPSM2 IL13RA1 ERC1 DPP7 WNT5A SCIN BOLA1 WFDC1 PTGFR DHRS7 TBC1D7 FST TMEM208 ARHGAP29 YAP1 CDK14 SERTAD1 AUP1 POGLUT2 ACADS AFF4 DIP2C TMTC2 PGM3 C1QTNF7 TMEM183A SRA1 PTGES MTRF1 HSPB1 DUSP7 CXXC5 IL4R RPS6KB1 YIF1A COPG1 GRB14 SEMA3D MX1 USP34 VCL NUF2 MCM3 TRPM7 LEPR DNAJC2 IGSF8 TNFAIP3 COPZ2 GTF2H5 SCNM1 MAFB CNTLN TIAM2 LXN SUCLG1 GEM CDK13 TRAF6 TUBG2 DST CMC2 ZFP36L2 MKX NKTR PSMG1 CCN1 ACSL5 CPED1 KRT85 DLX3 CD200 DCAF5 COL10A1 FOXN3 AAAS TMEM131 NBDY SGF29 DPP3 IL6 ECM1 ARID2 ARID5B GALK1 PPIH TCF4 ARIH1 ASF1A CTSC OGA ETS1 MRPL55 CAMK2N1 TNN IFI6 SRRM2 EIF3L SARAF PRRX2 ZFHX3 FOLR2 CRYBB1 DOCK4 CSTPP1 TGIF1 MLEC PHGDH LRRC59 GFRA2 ADM C3 MRPL17 UAP1 PTPRZ1 CKAP4 LRAT PDGFRL RALGAPA1 TNNI2 PPP2R3A DDTL DKK1 UBR5 FLNA FAM110D U2AF1 MRTO4 MDH2 ILK ANGPTL2 CILP FCHO2 NDUFS1 FMN1 LMO1 IMPDH1 NOVA1 CCL14 CMPK1 RARRES2 SOD3 ARHGAP18 KDM6A FRZB TUBA1A NT5DC2 THOC7 SNRPD1 NAV3 THYN1 CEBPD PIGC ACAN CDON ZNF704 PTPN2 PDE4B RAB34 PSMD10 JDP2 PDIA4 PMEPA1 NUP37 NUP93 SPP1 SOX6 PTPMT1 OTUB1 ATP23 OGN PUM2 RLF MRPL20 RBPMS PPP4C COCH LGALS1 SVBP ADAMTS17 CRELD2 SERF2 MYO1D USP53 MRPL27 PSD3 HSPB8 PAFAH1B3 SLC50A1 HPF1 SLC4A4 PRDM11 CDK5 PHLDA1 MMAB ARL6IP5 COA1 SDC4 TCF7L1 MRPS11 SMC2 SATB2 HERC2 CCBE1 MAGI3 LSM7 UST SPEN BCL3 SULF1 ADAMTS5 PCNX1 STARD13 ADAMTS1 GLIPR1 APCDD1 ANTXR1 MYO1B ECM2 FGF11 POFUT2 SASH1 CCND1 GYG2 ASCC3 KIRREL1 DUSP12 MRPL35 IGFBP2 PCBD1 JUNB RALGPS2 LSM3 NDUFS5 SPON2 F13A1 CCDC160 MLF1 RHOQ ILF2 ZC3H12A PCDH7 MED29 PPIB SERPINE1 ARFIP2 NRP1 BAG2 ARPC4 DYNLT1 CLEC11A SLITRK1 SPARCL1 NDUFB4 ANGPTL1 SEC61A1 BAMBI NFIL3 SPOP CCDC50 UBE2K AIFM1 UQCRC2 SVIL PCYOX1L NFKBIZ SERINC3 COL24A1 NEDD4L ALX1 FARP1 MRPS21 RNF187 NDUFA8 TRIP10 RTRAF CERCAM ELOVL1 TTC31 TMEM132C SDF2L1 MAN2B1 MRPL51 CLIC4 WDR75 ACTB RNASEH2A UFSP2 AK1 HERPUD1 TTYH3 TMEM163 C1S AFAP1 ADAMTS4 SRM MRPL42 FADS1 COL14A1 CENPW NDUFB6 ADAMTS2 P3H4 JMJD1C NAA38 CD36 PTGS1 MRPS25 FRMD6 GPX4 RFC3 AEBP1 FOXO1 TSPAN4 SLC17A9 TSPAN17 ANKRD17 PDE5A TINAG RGMB PDXP TPRKB NCAM1 TUBA4A MAP1A MAP4K4 GPHN TXNIP PGLYRP1 MYH10 BOP1 EPHB2 UBE2T BMP1 UBR1 ZNF609 ARFGEF1 FTH1 MRPS34 IHH ACCS SORBS2 CSRP2 CAMSAP2 EPS15 TIMP1 C14orf119 DPYSL3 PTGR1 HES1 ISG15 EIF4EBP1 DKC1 MYO10 VMP1 KDELR2 MRPS28 IGFBP5 HACD2 MALSU1 RCN3 PYGL HDAC2 CTSS UBTD2 PRMT1 CMAS SNRNP25 DYNC2H1 ARRDC4 TCF12 CDADC1 FSIP1 ASPN DDX1 GPC3 POLR2L UQCRC1 PTTG1IP2 B9D2 GSN KIAA1217 KANK1 HTR2A GLI3 WDR18 ANPEP FNBP1L MXRA8 ARHGAP21 AURKAIP1 RIF1 LSAMP CTSB TGFBR3 HSPA8 CCN4 MED11 TMEM126B HYCC1 H1-0 CUBN SEMA3A TUBG1 PLAU CDKAL1 HSCB MYO9B OAS1 JAM3 ARMC9 MTX1 GXYLT2 HVCN1 INHBB NFE2L1 ADAMTS12 TAPBP NSMCE2 NUDT14 PEBP4 PAM MCM7 MYO5A GLYATL2 SAMM50 ERBIN LGALS3 MFAP5 TJP1 DDIT3 INPP4A JPT2 GFM1 UCHL3 MCL1 DDX51 PHPT1 PTPN14 YIF1B SETD5 FBL PTPN13 POLR3G RUVBL1 ACTL6A PCNA GUK1 RNF144A ANKRD28 TUT4 EPSTI1 GALNT5 AGO3 TKT TGFB1 PDLIM5 LMAN1 ZEB2 SMYD2 CYP20A1 WNT5B MOSPD3 H2AC6 FAAP24 OLFML2B QKI PDIA5 FNIP1 RBM6 DHX16 NF1 ADIRF HCK S100A1 NLN COX7A1 FGL2 EPS8 SLC7A10 THBS2 MAGED2 TMTC1 COL6A2 AXL IER3 COL28A1 NUMB MMP13 RHBDL2 GPR153 PSMB5 IDH2 KDELR3 SGCD FZD10 EGR1 SRI PHF21A ECRG4 NXF1 SNAI2 WDR83OS EIF3I NBEA CDKN2AIP RALY SND1 CYP26B1 FKBP3 GPC4 CNPY3 NSDHL LAMC1 FBN1 LRP6 PDCL3 PTGR3 TTLL1 KTN1 ASIP ZNF827 TGFB3 TECR CRTAP CASK S100A13 CTHRC1 EIPR1 MFAP4 H1-3 CXCL8 MRPL54 CXCR4 UMPS DNPH1 PAPSS1 VARS1 FARSA UCHL1 KLK10 TMEM131L NR4A2 TRIP13 ADAMTS18 PDZRN3 NPC2 PSME2 NFKBIB MRS2 MRPL47 RERE CTSK RASL11B TNFRSF21 ZNF503 TCIM NIPSNAP3A UGGT2 MGP DLC1 ISYNA1 MRPS14 PDGFRA TSFM CDC42EP5 WDR1 COQ7 XG IRX1 B4GALT1 ANXA3 TIPE3 CPSF3 NDUFB2 C1QTNF5 RBMS3 GLT8D2 JAG1 SEPTIN10 FOS SEPTIN4 NME2 PDGFD NMNAT1 PLXDC2 IGF1R COL4A2 ZNHIT6 ATP5F1C TOR1A DMP1 CCNY ZNRD2 IGFBP3 DLL1 APCDD1L WWC2 ROCK1 NPDC1 COQ9 NDUFA5 SLC44A2 TUBB CCDC3 SIVA1 MMP16 ITPRID2 TMEM43 ASAP1 FGL1 CYB5R1 HEBP2 CHCHD10 EFTUD2 RAPGEF2 MRPS24 NIBAN1 NUPR1 HTRA1 KDM4C PDE7B NDUFAF3 PARP1 PFDN1 AKAP1 ENY2 FAM149A SYNE1 MACF1 EBF2 LAMA4 HDLBP ZSWIM6 ENO1 GPNMB ARL13B MRAS THBS4 COL11A1 RFC4 TRAF4 ECHDC1 CD81 RYBP YPEL3 NHP2 MINDY4 SEC61G SP7 LAMB1 FGFR2 STT3A DPEP1 PPP1R15B ID3 CHST11 NKD1 S100A4 XRN1 SNX9 CPXM2 NR2F2 QSOX1 COLEC12 CYP39A1 ACOT8 OSTN TRAPPC1 UTRN ATRX TTC28 PMP22 TBL2 ADIPOR2 MKLN1 TBX3 RFC2 SMARCB1 IFNGR2 JAK2 CLDN10 PLLP CD44 DCTPP1 ARID4A DOCK11 P3H1 CORIN RESF1 NME4 FAP SELENBP1 VRK1 SYNE2 ENOX1 METTL21A KRT17 SDC2 SEC23A NPNT KIF13B ALDH18A1 FAM20A ANLN SURF4 INTS11 IGFBP6 ALPL UVRAG TANC1 TOMM40 ARHGEF12 UGP2 BHLHE40 ARHGAP28 OLR1 EDEM2 NFE2L2 FH LAPTM5 KCNK1 PHEX STX18 PRELP UHRF2 FOXO3 SAE1 GJA1 HSD11B1 ELOVL6 APBB1 SIK3 NAA10 PDLIM4 MXRA5 COPS6 TIMM9 MCC KIAA1671 CARHSP1 CASP6 ST3GAL5 ADK BOLA3 EPB41L2 BICC1 RNASEH2C RAMP2 NDUFV1 LSM12 ANXA11 PALLD PLPP1 VGLL3 SAMD11 SERPING1 MANF PIN4 DPH7 PLAC9 CIB1 ATF3 FHL2 GSK3B ZFC3H1 TSPAN11 LRCH1 LAMTOR4 ARHGAP42 PMM1 GADD45GIP1 ATRN WIF1 PCTP SRP72 LUZP1 RPN2 GULP1 RNASEH2B NME1 SKIC2 GNG11 DRG1 NUDT5 CXCL5 CDC16 HNMT CRISPLD1 LMNB1 SQSTM1 COL13A1 TBL3 SERPINE2 PDIA6 YAE1 MRPL24 MT-ND5 MYO9A WDR12 GAB1 MATN2 HSPA13 NDUFS3 PID1 CARS2 TLL1

Column: 42003_2026_10068_MOESM3_ESM.xlsx-Supplementary_Data_11-Unnamed_1; 42003_2026_10068_MOESM3_ESM.xlsx-Supplementary_Data_11-Unnamed_1
Genes (354): KRT10 TYRP1 IER3 BGLAP APOD OAS1 ISM1 IL6 NFKBIZ NTRK2 DUSP5 SERPINE1 TRPM1 CXCL12 C1R FOSB PLS1 NFKBIA KIF26B COL4A1 HTR2A SNED1 RASL11A DENND2C THBS1 HMOX1 JUNB NR4A1 PTPRD HSP90B1 ETS2 RABAC1 NPDC1 KLF4 SLCO4A1 MAN1A1 CLDN1 B4GALT5 IFIH1 CTHRC1 SYTL2 PLK2 NFIA SDCBP PDK4 PAK1 RPS18 IBSP FKBP11 GPX1 CCSER1 DGCR8 EGR1 UMPS CRABP1 SLC45A2 SPON2 PPIB GPC3 HSPA5 SSR3 ZFP36L2 KRTDAP NR4A3 LOXL3 FAM91A1 COCH NR2F2 DAAM2 SEC61G NFKBIB TNC DLC1 OLFML2B PLEKHG1 COL12A1 STOM COMP SLC4A7 PGLYRP1 RGS16 CORIN ZSWIM6 GCH1 CD44 EMP1 ITPKB HES1 MT-CO3 TCF4 LAMA2 KRT35 FOS ZFP36 EPHA5 KLHL21 IGFBP7 IFI6 KRT85 EEIG2 JAK2 HIPK3 ZFHX4 FTH1 SERPINH1 ITGA6 S100A11 SQLE ICAM1 NFIL3 CCN1 AKAP12 ARRDC3 CYP26B1 YBX3 SATB2 PTGER3 BTBD1 FRMD4A KRT14 ADIRF ADAMTS4 EPHA3 ATRNL1 MMP13 PECAM1 S100A8 TENT5A TFPI2 NFKB1 FAM20C CFAP45 SEC62 BAG3 COL10A1 COL5A2 KRT71 PRKCA OGN TIMP1 INSIG1 SPTAN1 PLEKHA5 ZFP36L1 NUP98 MMP16 IFRD1 PIK3C2G TAMALIN SBNO2 ACSL1 SAT1 LRRC17 JCAD BGN SBSN COL1A1 ADAM9 EFNB2 CDH13 S100A2 CCL20 PLAUR VEGFA SP7 CXCL14 PFKFB3 MMP3 SPARC MXRA5 EEA1 FABP4 MCTP1 CLIC4 DLG2 TGFBI OMD QTMAN HSPH1 SPP1 LMO7 IRF1 BTG2 TGFBR1 INTS6 AZIN1 COL1A2 MEF2C EDIL3 ASIP ERF THBS2 RUNX2 TMTC2 CPXM2 SLC20A1 NAV3 KRT17 SPARCL1 CCNL1 ADK ENOX1 ASPN F13A1 HDAC4 PDGFA CILP PMEL TNN SERPINF1 FGL2 DUSP1 NRCAM CCL2 COL2A1 MIF MT-ND2 FBN1 ARG2 CKAP4 MT-ND4 MAP1LC3A APOE SYNE2 PTH1R AFDN LAMA3 DCN P4HA2 EPAS1 KLHL29 SERPING1 KRT15 RGMB PDGFC VWF IFITM5 LGALS1 FGFR2 CEBPD DCT LGALS3 RPS16 UBC UBE2Q2 TCP11L2 SLC7A1 POSTN C1S MT-CO2 BHLHE40 TNFRSF21 CCN2 ATF3 DDIT3 MFAP5 CNKSR2 ARHGAP18 CCBE1 SLC2A3 TMEM132C FMOD HAPLN1 LRRC8C KCNMA1 NCAM1 PTGS2 IER5L CCDC88A ACAN PTN MT-ND5 UBB ALPL RNF122 TACC2 ARID5B GAS6 CALD1 LUM SQSTM1 RARRES2 ADAMTS2 PREX2 ANXA1 ADGRE5 CRIM1 IL1A STK10 PDE4B SLC19A2 TSHZ3 COL11A2 GADD45G PLOD2 ZDHHC14 REL BAZ1A AFF3 ANPEP APCDD1 MFGE8 SAV1 MT-ND1 JUN KAZN CST6 IPMK RHOJ LRIG1 IL6ST MT-ATP6 ADAMTS1 UAP1 TIMP3 BRD2 GFRA1 ADGRG1 DISP1 KRT1 TYR PLIN2 C3 CD9 RBPMS PNRC1 IGFBP2 FOSL2 SDC4 TPM2 ADAMTS5 CLEC3B CELF2 ZEB1 TBC1D9 OCA2 SNORC BCL3 GPNMB ANGPTL4 GLYATL2 QPCT COL11A1 MLANA ELF2 YPEL2 ADM PLPP1 PTGS1 KRT25 KPNA1 HEXIM1 ACTN1 MYLIP

Column: 42003_2026_10068_MOESM3_ESM.xlsx-Supplementary_Data_13-Unnamed_1; 42003_2026_10068_MOESM3_ESM.xlsx-Supplementary_Data_13-Unnamed_1
Genes (865): LGALS1 BNC2 ANKRD28 SSR1 PXDC1 AKAP13 ATP13A3 CTHRC1 RFTN1 APOD CDK15 NDUFA1 DPEP1 PTGES RHOBTB1 SESN3 FAM20C NFATC2 GLE1 FRMD4B UNC5B NOL4L SCAMP1 ALKBH4 DDX1 GFPT2 RBBP6 NPSR1 PYCR1 THBS4 CELF2 ST8SIA1 PTPRU LGALS3 HERPUD1 GGT5 TFAP2B RYR1 RENBP DISP1 UBE2H NFKBIB SNX30 CENPF FASTKD3 STEAP4 RGS12 ZNRF2 CD47 PNPLA2 PTN SLC1A2 SSR3 HAS1 HDLBP ADAMTS4 GTPBP3 SEC61A1 RORB TCIM OTOGL TMEM164 TMED3 SNCAIP OLFML2B SSRP1 NR4A1 CBLB RND1 MEOX2 NOS1AP GADD45B RAI14 SELENOM ACTB PDZD2 STOM PDE7A CDC45 IPMK LSMEM1 RBFOX2 FAM89B MMP16 COL5A3 OGN MXRA5 ITPKB DDIT4 ERRFI1 SMC4 IL6 RABGAP1L MRPL17 PID1 ADGRE5 DMP1 UBTD2 ATP6V0D2 GXYLT2 NCAPG AHRR GLYATL2 SLC12A2 SERPINE2 ZEB1 SEMA7A TENT5A CREG1 FAP HSP90AA1 MCF2 EIF1AX GADD45A SERPINH1 PARP1 BAG3 APCDD1L SQLE SPTY2D1 PEAK1 LMO7 RCN3 LONRF3 WDR17 BMF BRINP3 EEF1A2 EEIG2 NES RRP8 DCT KTN1 SYTL2 KRT35 NTN1 RYR2 PSMB5 TBX3 MAF LOXL1 SNRPD1 PLP1 GEN1 ARHGAP20 ZSWIM6 FBXO2 IFITM5 GALNT10 ASPN CNKSR2 AASS CDK19 SPRED1 SMC2 GCH1 TBX15 ZFTA SIPA1L1 COL4A2 SEMA6A CAMK2N1 ATRNL1 MEGF10 TGFB2 KSR1 CADM1 NFIL3 STAT3 CORIN ADAMTS1 IL6ST SAV1 TLL1 TYR ATF3 DLG2 TLE1 NKD1 OPRD1 DUSP1 HMGCR INSC EEA1 UBR5 WWC2 CPXM2 ZNF536 ABTB2 RUNX1T1 SNAI2 BGLAP DNAJC10 SVEP1 AFF4 FOSB FNBP1 CSNK1A1 NIBAN1 NCAPG2 GAS7 CERCAM ALKBH6 SBNO2 CLCN6 NTRK2 ARAP2 HSPB8 CENPE SLC13A5 TPM2 GLCCI1 CD44 DENND5A TMTC1 LFNG APOE LGR4 ABCA10 NRP1 CCDC80 SDF2L1 WWTR1 TRIB1 RELB ANO6 C1R SERINC3 ABI3BP NMNAT3 NFKBIZ KIF21A POSTN ETS1 MYLIP THAP8 TRPS1 HES1 SURF4 HSD17B12 LRRC17 F13A1 ATP10A ARHGAP24 NCAM1 LRIG1 RGS16 SPARC TGFB1 PIM1 CPE PAPPA RNF19A SEC24D RIN2 ANO3 ZFP36 CTSC IL1A DENND2B TGFBR3 INPP4A CCNL1 MRC2 CCDC88A COCH ACTN2 PDE4DIP TNC KLHL29 UBB TM7SF2 ABLIM1 SERP1 PLTP NOCT TNFRSF21 WNT16 JDP2 APCDD1 ATF6 RBMS3 ID3 XPR1 FGF9 NRP2 DOCK4 SGMS2 FABP7 RIOK3 SRP14 PARP8 ZBTB7C BUB1B NCKAP5 BAMBI S100A4 HSF4 SOX10 TSHZ3 SEMA3D NGEF IFIH1 CDKN1C KIF13B SLC22A23 FREM1 FKBP11 TPX2 FBLN1 TOP2A SLC20A1 TTC9 RAB38 PGLYRP1 ANGPTL1 KRT85 CYP51A1 EBF2 RYBP PREB DAPK2 RARRES2 PTPRD INPP5A MLF1 ELL2 H2AZ2 CDH13 ERF BHLHE41 SEMA3A COL13A1 IGFBP2 FSIP1 DIAPH3 SERPING1 ZFP36L2 COPG1 ATP6V0A1 PAPSS1 TIMP1 HMOX1 SLC8A3 DNMT3A PLCD1 STK10 C8orf34 KDM8 PIM3 NPNT GPR143 SOX5 PPARGC1B PLXDC2 TES OVCH1 FABP3 PDCD5 ANK3 IL4R NDUFA12 NFIA CCN2 UMPS RORA SQSTM1 ICAM1 NUCB2 FGL2 KIT PADI2 BMPER QPCT ANKRD34A PDE1C IRX1 UCHL1 STYK1 SLC16A2 ZDHHC21 ESPN COLGALT1 BGN PCK2 PER2 HTR2A C1S CSF1 PLXNA2 SNED1 KCND2 OAS1 BTG2 TSC22D2 PTPN1 CHST11 PCSK6 DOCK3 GPNMB TRHDE THBS1 PHEX NR1D1 PDGFC PPP1R36 HIF1A MFHAS1 IL1R1 ACAN NFKBIA TOB1 ARFIP2 MIF BCL2 HSPA8 NAB1 TAMALIN PAK1 VIPR2 REV3L LVRN RASGRP3 CALD1 ZFP36L1 SERPINE1 TESK2 JAG1 WHRN LRP1 GAS6 FAM20A KDELR3 FAM133A ABCC1 TFPI2 HSPH1 SLC19A2 NHSL1 CYP39A1 ITIH5 PLPP1 CCNE2 NAV2 PNRC1 GRAMD1B MSMO1 DENND2C PLCB4 LMAN1 GNG4 SYNGAP1 ADGRG1 CD302 BMPR1B GPRC5C GADD45G DOCK7 SLC36A2 JMJD1C MEPE TGFBR1 BCL3 PAWR NIBAN3 ISG15 SP7 EGR1 YBX3 SDC4 DLX3 CDO1 COL1A1 SFRP4 BNIP5 CBL CCDC3 CERS6 COL24A1 TCF7L2 TUBB4B SOX6 TENM3 KLF10 FOSL1 SPIRE1 LOX PNKD PTPRZ1 MIS18BP1 RPS6KA5 NCALD TIMP3 CLSPN SLC24A4 RANBP1 ETS2 NRXN1 SYNE1 PRR16 CKB FBXO11 PAX3 PDGFA CLDN10 CTSH MAPKAPK2 CFD MGAT5 RASL11B PDLIM5 DOCK5 SASH1 ANO5 CDH2 AXL OCA2 SMPD3 JAK2 SPCS1 FHOD3 LUZP1 PLEKHG1 PECAM1 PRDM1 PXYLP1 DEPDC7 CYP26B1 SCARA5 PTPN4 CLIC4 OSTN CST6 GSDMB WIF1 INPP4B SPNS2 ADAM9 AMIGO3 ITGA10 CXCL5 XYLT1 CACNA1E SDC2 ZFHX4 DNAJA1 CD276 CKAP4 P4HA1 ANK2 PDE4B PLAC9 SNX9 GABRB2 EFNB2 ACSS2 DNAJA4 UBC FRMD6 SDK2 ROBO2 RBPMS SNORC AHNAK SMAD6 RERG WNT5A ELF4 ADAMTS5 KLHL21 EPS15 USP53 JAZF1 EPHB2 DOCK1 CHD7 SLC17A9 PTH1R PAM SERPINF1 BHLHE40 DGAT2 EDNRB RPL26L1 PDGFRB ZNHIT6 CCL2 FHOD1 ARHGAP29 JCAD TRPM8 PCDH7 CPZ PPIG CALR ELF2 CCN1 SIPA1L2 HMGB1 IER3 CLEC3B CHAD KIF20B COL11A2 ADAMTS14 TNFAIP6 ZNF385D SRM PMP22 BTBD1 VMP1 DKK2 FKBP9 CLEC11A CDH19 RGMB HDAC4 LYPD1 SMURF1 CENPW ZCCHC24 RUNX2 NPDC1 P4HA2 SWAP70 USO1 ALPL CCSER1 SMC3 RAB11FIP4 MICAL3 MASP1 NFKB1 ATAD2 LAMA2 BLK PSD3 COL6A5 IGF1 ISM1 KAZN IRX5 CILP BICC1 LYST FRMD4A ATOSB NDST3 PPP2R2B TNN MIPOL1 ARFGAP3 INTS6 SLC1A3 CCBE1 TCF4 TRPM1 GOLM2 ECI1 PTGS2 MLANA SLC1A5 EMP1 PLCH1 TIPARP COL2A1 ADIRF JAK1 KIF26B SPECC1 CDHR5 CACFD1 CXCL14 SATB2 TNFAIP3 CAMK2B PRRC1 CACHD1 TANC2 SPP1 OMD CRABP1 INHBB TYRP1 PLK2 USP1 SFRP1 COL1A2 PTGER3 HCK SNX16 NOVA1 GFAP NUP98 HOMER1 KLF4 LPAR3 VEGFA CGREF1 RASSF8 SOCS1 CFAP45 TMEM132C GEM LTBP4 JUNB AFF3 NFAT5 ECE1 ESR2 TCEA3 SLC6A15 NDUFS5 COL5A2 HDAC9 EPAS1 MARCKS MYO3A ITGA1 ATP2A2 GDE1 ABL1 PAQR4 FOS DAB2 CROCC PAG1 CTNNA1 CIT ARID5B FAM149B1 SPARCL1 GPC3 EMP3 PLS1 VAV3 DKK1 AXIN2 NHSL2 NDNF GBF1 AK1 PTGS1 EPHA5 SEC61G CCN5 MAMDC2 DLL1 AFDN CRISPLD2 PRKG2 RUNX1 SND1 AKAP12 F2R S100A8 MYO6 MEF2C ARFGEF3 MIX23 HYPK PDK4 HSPA5 SAT1 H1-5 COL11A1 EPB41L2 B4GALNT3 ARFGAP1 MMP13 GRM7 SORBS2 CXCL12 HIPK3 MEF2A JUN SNAP91 PMEL FKBP7 H2BC5 MFAP5 ADGRD1 ARHGEF19 UST IGFBP7 TOP1 COL4A1 FGF10 C1QTNF7 IFI6 ASXL3 CNTLN GFPT1 HHEX ADAMTS18 RNF19B KPNA1 PRDX4 PDGFRA EPHA3 ABCA6 HSD11B1 SLC39A11 FILIP1 PANX3 IBSP IRF1 FSTL1 BMP6 SLC45A2 IGF2BP2 RNF150 FNBP4 EPRS1 PTX3 IFRD1 PDZRN4 CHRD LEPR MTSS1 CD9 FNIP1 PLXNC1 CEBPD SPC24 INSIG1 ADAMTS17 BICDL1 EDIL3 TNFRSF1B MAN1A1 CDK17 FBN1 ACLY ADAMTS2 PPFIBP2 C3 FZD10 CYTH3 XRN1 CCDC50 ALDH1L1 MARCKSL1 METRNL TOM1 GALNT5 ANPEP PREX2 ETNK1 EYA1 LLPH GABBR2 FNIP2 PRRX2 ARRDC3 OLFML3 TGFBI CRIM1 HEBP2 F2RL2 BCAT1 IKBIP ELMO1 FGFR2 IGFBP5
